Paper: PMC8464243
Gene lists read by software from the paper's tables and supplementary files (Rummagene). Names were converted to human gene symbols, whatever the organism studied; row order is not kept.

Column: VMS3-7-1633.nxml--Uniprot_ID
Caption: it with the differentially expressed proteins identified in X‐ and Y‐bovine sperm, we identified 1**2**  Plasma membrane (PM) proteins differentially expressed in X‐ and Y‐bovine sperm along with their Uniprot ID and gene nameAKAP3LDHACALMGAPDHSODF2SPACA1TUBA3ASRGL1TUBB4BTUBB4ATPI1ATP5F1BCAPZBTUBB2B
Genes (26): ACACB AKAP3 ASRGL1 ATP5F1B CAPZB CIMAP1A DNAI2 GAPDH GAPDHS GSTM3 HIBADH IDH3A LDHA MT-CO2 NDUFS7 ODF1 ODF2 PDHX SAMM50 SPACA1 TPI1 TUBA1A TUBB2B TUBB4A TUBB4B UQCRC1

Column: VMS3-7-1633.nxml--Gene_name
Genes (13): AKAP3 ASRGL1 ATP5F1B CAPZB GAPDHS LDHA ODF2 SPACA1 TPI1 TUBA1A TUBB2B TUBB4A TUBB4B
